Paper: PMC8688826
Gene lists read by software from the paper's tables and supplementary files (Rummagene). Names were converted to human gene symbols, whatever the organism studied; row order is not kept.

Column: fmolb-08-756085.nxml--Gene_symbol
Caption: > 0.5, 18 genes most relevant to macrophage infiltration were selected for following research. **Table 1**  Functional roles of 18 hub genesHAVCR2SLAMF8CD300LFCD86SIGLEC7PILRACYBBPLA2G7SIGLEC9C3AR1FCGR1AHK3LILRB4CLEC7AFPR3NCF2IGSF6GPR141
Genes (18): HAVCR2, CD86, SIGLEC7, PILRA, CYBB, IGSF6, C3AR1, SIGLEC9, FCGR1A, CLEC7A, HK3, NCF2, CD300LF, GPR141, SLAMF8, LILRB4, PLA2G7, FPR3
